Gene lists read by software from the paper's tables and supplementary files (Rummagene). Names were converted to human gene symbols, whatever the organism studied; row order is not kept.

Genes (6): AGA, AKNAD1, CDKAL1, ITGA4, SLC25A21, TET2
Column: JIR2015-153132.nxml--Locus
Caption: 10−6. Their trans-eQTL effects were validated in 270 unrelated HapMap individuals. As shown in **Table 2**  Correlation between genotypes of the positive trans-eSNP with ATG5 expression in public databasesPositive trans-eSNPsANKRD50AGAPAK7TET2SLC25A21CPSF6AKNAD1ITGA4CDKAL1LIPN

Genes (10): AGA, AKNAD1, ANKRD50, CDKAL1, CPSF6, ITGA4, LIPN, PAK5, SLC25A21, TET2
Column: JIR2015-153132.nxml--Gene

Paper: PMC4609853
